Paper: PMC9837049
Gene lists read by software from the paper's tables and supplementary files (Rummagene). Names were converted to human gene symbols, whatever the organism studied; row order is not kept.

Column: 41419_2023_5556_MOESM8_ESM.csv--Supplemental_Table_3_The_circNCAPG_potentially_interacting_TFs_were_predicted_using_catRAPID
Caption: that interacts with circNCAPG according to the catRAPID database (Fig. 4A and Supplementary Table **3**)  Supplementary Table 3
Genes (39): ZNF28, PINX1, PRDM5, BNC2, MYNN, GFI1, ZBTB6, SFPQ, SALL1, CSDE1, PRDM4, SNAI2, ZFP1, HBP1, ZFHX3, MYEF2, ZFHX4, MAEL, OVOL1, RREB1, BCL6B, SALL3, SALL4, ZEB1, PATZ1, HIC2, PURB, SALL2, PURA, PURG, THYN1, ZGPAT, CIZ1, HIC1, BCL6, GZF1, SON, NKRF, BNC1

Column: 41419_2023_5556_MOESM9_ESM.xlsx-Sheet1-Unnamed_1
Caption: most potential transcription factor that interacts with circNCAPG according to the catRAPID database (Fig. **4**)  Supplementary Table 4
Genes (10): SNRPD1, PARP1, SRSF2, SRP14, SRSF1, RREB1, EIF3B, FUS, G3BP1, U2AF2

Column: 41419_2023_5556_MOESM7_ESM.docx-0-Primer
Caption: The negative controls and the lentivirus vectors used for the overexpression of circNCAPG, U**2**  Supplementary Table 2
Genes (9): U2AF2, NCAPG, POU5F1, RREB1, GAPDH, NANOG, SOX2, PROM1, TGFB1
